Paper: PMC4945056
Source: Rummagene, which extracts columns of genes from supplementary tables. Genes are given as human symbols even where the study used another organism, and not in the table's order.

Column: pone.0159130.s002.docx-0-Target_symbol
Caption: (http://www.targetscan.org/) according to their seed sequences, which have significant silencing effects on target genes (**S1 Table**)  Predicted targets for miR-33 and miR-758.(DOCX)  Click here for additional data file
Genes (11): ABCA1 ABCB11 ABCG5 AGO2 LIPI MSR1 NCEH1 NPC1 PRKAA1 SCAP SREBF1
